Paper: PMC2889173
Source: Rummagene, which extracts columns of genes from supplementary tables. Genes are given as human symbols even where the study used another organism, and not in the table's order.

Column: v1.xml-Table_4-Gene_db129
Genes (25): ATXN1, CLSTN2, CNBD1, CNTN1, COL22A1, CPA6, DCHS2, DOCK1, EEPD1, ETV6, GPC3, HAPLN2, KCNQ5, KIAA1755, LRP1B, LRRC7, MGAM, NLRP13, PHACTR1, PHACTR3, TACR1, TAFA4, TNFRSF21, TPST2, TRERF1
